Source: Rummagene, which extracts columns of genes from supplementary tables. Genes are given as human symbols even where the study used another organism, and not in the table's order.

Genes (985): HSP90B1, RPS13, RPL6, CEP55, PYGL, UBAP2L, FCGBP, UQCR10, MT-CO3, STAT1, QKI, RUNX1, FAU, H2AZ2, ZBTB7C, CHST11, ME1, RASA2, MMP9, GSTP1, NEK6, SOD2, MARCKS, SNX6, EFCAB3, CAMK1, ZNF804A, RPS26, SERF2, RPS15, RNF149, PML, GRK3, ACTB, RPL29, ATAD5, ARHGAP10, LYZ, OLFML2B, RPS18, HMGCS1, DPYD, NABP1, BMP2K, CTSC, BCL2, SDC2, ANP32E, PDIA6, PCLAF, CD164, CD163L1, SHCBP1, RGCC, GFPT1, DUT, C1QB, MT2A, BCL6, FNIP2, ALDH1A2, PRKCA, LGMN, NUF2, WDFY3, ANXA5, GPRIN3, ADARB1, CDT1, PARPBP, C6orf62, H1-2, SCD, APOC1, IGSF6, PRR11, SAMD4A, DOP1B, NFIB, RPS15A, ATP6V0E1, CAPG, PFN1, HNRNPA1, BRIP1, CTSD, RPLP2, NCAPG2, RFC3, OAS1, CHSY3, ID2, CEMIP2, SRP14, IFI6, CCL8, TNFSF10, KIF11, TIMP1, KNL1, SLC2A3, MRC1, LIN54, CCDC91, CD81, ZSWIM6, PDIA3, ANLN, ARL4C, AARS1, N4BP2L2, FOLR2, PARP12, RPSA2, PRDX1, ATP1B1, SSB, AFG2A, RPS14, RPL23, USP53, ANKUB1, RPS20, RABGAP1L, IPCEF1, DTNB, CHIT1, TTYH3, C21orf58, COL1A1, RPL26, SNRPD2, BUB1B, H1-4, ABCA3, TOP2A, CD99, RPL10A, AFF1, RACGAP1, ZNF609, AIF1, SGMS1, SKA2, CREG1, KYNU, ITSN1, RPS24, BRCA1, RASGRP3, NFIX, RPS11, RPS23, MT-ND2, CDC25C, S100A4, SRGAP1, PTPRG, RANBP1, CENPM, SBF2, RPL23A, COX7C, WIPI1, RPL39, COX5A, RPL7, RTN3, RNF145, MYL6, NEDD4, SET, TGFBR1, SCN9A, STOM, RPL3, IL1RN, TM9SF2, CCL3, IL17RA, SRGAP3, HEXB, MYL12A, EIF4G2, FAM111A, HMGB1, WDR26, FAM162A, SERINC5, CARMIL1, LACC1, DDX60, DDB2, PCOLCE, PPFIA2, UQCC2, ST3GAL3, RPL41, A2M, TMEM117, TPRG1, RPL5, H1-5, SLC16A4, MPP1, HLA-E, ESD, SERTAD2, PPARD, RPLP1, CBLB, AGFG1, FCGR1A, RRM1, MAML2, HELLS, KCNK13, PLAUR, H3-3B, LDLR, PPP1R21, ACER3, ACSL6, UBE2S, HS3ST2, MNDA, SLC7A8, MS4A4A, ALDOA, ITGA4, CREM, ZCCHC7, SH3RF3, ANP32B, IFIH1, PLK1, P2RX7, TFDP2, SLC25A37, SPP1, CSTB, COL1A2, DDX5, BIRC5, IFIT3, F13A1, CKS1B, ABCA1, ASPH, CANX, H2AX, RPL8, AURKA, NDC80, DRAM1, MYO1E, BCL2L1, MOB3B, SLC25A6, NEDD9, DMXL1, STIL, PLD3, PPM1K, WWOX, CALM1, ITGB2, SLC39A11, RRM2, EIF4A1, CENPE, ATP1A1, GAPDH, DCSTAMP, EEF1A1, CDK6, RAN, FCER1G, FER, CTTNBP2, PTPRE, CDKN2C, PGAP4, FAM20A, CKAP2L, TCEA1, KNTC1, HSPA5, FTH1, LMNB1, NUCKS1, MGAT5, SMC4, HESX1, WARS1, SAMD9, MED13L, SGCG, ATP5MC1, KIF18A, SNRPF, TMEM123, CHN2, ZMPSTE24, RNASE1, NASP, CFL1, TREM2, ACP5, RPL12, FSCN1, SUMO2, TPX2, RPL18, IFI44L, ALCAM, CLIC1, SMARCA5, SURF4, C2, RPL15, SFMBT2, EVL, TRIM14, RESF1, FRMD4A, ACACA, RPL22L1, SLC39A10, SLC12A6, ANKH, BTF3, APOE, CKS2, IFIT1, POLR2F, ADGRE2, DTYMK, SLC20A1, FUCA1, CLSPN, ST6GAL1, BLM, NPM1, PRKN, PLCB1, CD83, SPCS2, ANKS1A, CMPK2, MAMDC2, ATP6AP2, TCF7L2, FBXL20, YBX1, FAM13A, MGAM, NACA, HELZ2, MTHFD2, EPB41L3, PHGDH, GSN, GASK1B, LIMS1, PHF19, RRBP1, EMP1, CCL7, MITF, H2AC20, MDM2, TUBA1B, NINJ1, EZH2, SDCBP, DENND3, C3AR1, DNAJA2, HSP90AB1, SMC2, GPC4, FMNL2, ATP6V0B, BARD1, SPATS2L, RIN2, RAB31, RNF213, SLC11A1, ERN1, TUBA1C, HSD17B4, ZNF90, KCNQ3, RPL28, HMMR, SSBP2, RPL32, SLC9A9, XPOT, ST6GALNAC3, OASL, TCIRG1, KIF20B, IARS1, PTTG1, ISG15, MPHOSPH9, TBC1D22A, SP110, CIP2A, H1-10, VIM, KIF4A, COX5B, PLTP, RPL13A, CEP192, MFSD12, FCGR2A, CCNB2, TMEM176B, DTNA, VWA8, ENTPD1, KPNA2, CALR, RPL7A, SND1, ABCC5, PDE4DIP, MFSD2A, TNFRSF11A, LY6E, XAF1, RPS3, RBBP7, GEN1, CSPP1, SEC62, KLHL2, SCLT1, LGALS9, SPC25, RPL4, RPL30, EDA, COL3A1, PID1, RPL19, CDKN3, DTL, KIF2C, RPS3A, SORCS1, CYSLTR1, ENOSF1, SLC16A10, EIF2AK2, B2M, CCL2, ARL6IP1, USP18, EIF4G3, TYMS, S100A6, NSD2, CD14, HLA-B, MT-ND1, FTL, HIF1A, SHMT2, SLC25A4, SHOC1, SH3BGRL3, NFAT5, IRAK3, DOCK5, S100B, TK1, UBC, C1QA, ANTXR2, SELENOP, DOCK10, KIF15, BAIAP2L1, SNRPE, ELOVL7, RPSA, TMEM258, TNFSF13B, ANKRD28, ATG7, DEK, NSMAF, MT-ATP6, ATAD2, CENPK, NUSAP1, MT-ND4, LIPA, ITGAX, CHMP5, MYOF, CD59, PFDN5, PRDX4, UBE2E2, MSR1, CDK19, BST2, KIF24, MKI67, OAS3, RYR1, SCAMP2, IFITM2, SLC38A6, SGO2, CD63, DDIT4L, RPS25, UBB, UBA52, EBP, CTSZ, TIMP3, LRMDA, TRIM5, RAMP1, TM2D2, AQP9, HERC6, TUBA1A, MX1, MT-ND5, CHSY1, CD36, COX6B1, KDM7A, MEF2A, BTG1, RBL1, KLHL5, LYN, HS2ST1, IFITM3, ATP5F1E, TSC22D1, PTK2, PPP1R14B, SLC16A3, C5AR1, EFEMP2, STK17B, EPSTI1, TRIM25, DNAH12, PDGFC, BICD1, SRGN, RPL10, EEF1B2, FCGRT, IRF7, DNAJB6, PSMB6, MSMO1, APOLD1, DHCR24, TUBB, PCSK5, NPC1, S100Z, GRN, CENPP, SPTBN1, OAS2, C1QC, SCFD2, TMBIM6, HMGB3, TMEM256, HOMER1, PCDH7, LRRC28, ZNF367, PMP22, CALM3, RASAL2, S100A10, ZMYM2, ARHGAP12, MXD1, C9, GPC6, FCGR3A, RBM39, HERC5, RTN1, DBI, CCL13, TPT1, FGL1, MFSD1, ATP6V1F, OS9, CTSL, MBD5, PLXDC2, ASPM, JPT1, BSG, RPS6, PARP9, VSIG4, FANCI, BBLN, ZNF704, LAP3, TUBB4B, FAF1, LAPTM5, RPS29, INHBA, RPS16, UBE2L6, LPL, NCOA4, SMCHD1, CYBB, RPS7, SQLE, RPS27A, DISC1, CCNB1, FADS2, WWP1, RPL27, PKIB, TMPO, RTCB, MX2, MATK, DMXL2, TFEC, PBX3, CDCA2, ARMC9, TGFBR2, RPL18A, CDK1, BAZ2B, TUBA4A, CKAP5, NCKAP5, SMURF1, CYBA, IBSP, CCDC18, HNRNPA3, TPM2, HDAC9, PSD3, VPS8, PPIA, APLP2, DDX60L, TECR, RPL22, S100A11, RASA1, CYFIP1, PDE4D, PPARG, EMP3, IFI27, PLA2G7, DIP2B, ANXA11, UQCRH, RPS2, FCHSD2, CIT, ACTG1, OSCAR, AP2M1, BRI3, ASAH1, RPL24, CPEB3, SYT1, IFI35, ENPP2, GCLC, ATF3, SLC3A2, CTSB, RPL34, NCAPG, RPL35, EEF2, CENPF, CCPG1, RPS5, RPL37A, FLRT2, KCTD12, MB21D2, TGFBI, RPS4X, RPL21, CENPI, HMGN2, RPL38, TCF12, CCNL1, MELK, ATP5MF, BCAS3, UST, HCST, ACVR2A, CST3, LSM5, RGL1, APOL6, DIAPH3, RPS28, MT-ND6, XYLT1, UBE2C, EPS15, NAV2, LCP2, HIVEP3, PARP14, HMGB2, GPX1, PRC1, IPMK, RBPJ, MAF, CTSS, MMS22L, COLEC12, KIF14, USP15, MT-CO1, RUBCNL, PSMB5, COXFA4, PCNA, SOX4, RAD21, RPS19, CA8, IDH1, CXCL5, IL7R, RBM47, REV3L, HNRNPAB, MYDGF, CTSH, CCDC85A, RIGI, CBX5, PNPT1, FAM20C, LSP1, PKP4, UTY, SAT1, LGALS3, RTTN, IL1RAP, RACK1, XPO5, STMN1, SMC1A, RPLP0, RPL36, RPL13, LSM4, BEX3, XRN1, RPL37, NPC2, ITM2B, NAMPT, ARPC1B, H2AZ1, HRH1, TROAP, CD68, ADAM9, RPS21, GIMAP4, RSAD2, MMP7, PHACTR4, NMI, MORF4L2, BCAP31, RAD51B, SIGLEC1, CD84, OAZ1, BACH1, MS4A7, MAGI1, IFI44, RPL35A, DNAJA1, TMEM87B, MZT2B, MRPS6, HLA-C, CHI3L1, PCNX1, HSPE1, RNASE6, GAS1, DTX3L, ATP10A, CPEB4, GMPR, SCMH1, ECT2, ZC3HAV1, DLGAP5, EIF3I, ANKRD44, NCAPD2, EIF2B5, FMN1, SERBP1, RPL11, VMP1, FN1, FAR2, C12orf57, BUB1, FABP5, PDAP1, DDIT3, BRCA2, TMSB10, MND1, TMSB4X, DOCK8, KIF18B, PALLD, CD52, ITPR2, NPL, GLUL, ATP5MK, AP2S1, PAG1, DOCK3, RPN2, ARHGAP26, EEPD1, CREB5, ZBTB20, ARHGAP11B, MT-CYB, HMGN1, SELENOW, EIF4EBP1, PPP3CA, CDK5RAP2, AXL, H2AC25, DAB2, ATP6V0D2, FCMR, EXT1, PBX1, TRIM22, NIBAN1, JAKMIP2, STAT2, RPS9, POLQ, H4C3, ZEB2, MRPL51, TAF10, NR2F2, GTSE1, FLNA, P2RY12, LGALS1, S100A9, ARID5B, H3C4, RPS8, BNC2, GPR34, DIAPH2, COX6C, MIS18BP1, TYROBP, RPL14, MTSS1, ITGB5, MT-CO2, PLSCR1, IGF1, ARL6IP5, H1-3, RPL31, RPS10, SP100, FRMD4B, NAP1L1, POU2F2, NOP10, SF3B2, COX7B, RPS12, PTMA, TEAD1, ADAR, SIPA1L1, DDX21, PDE3B, IFIT2, IL1B, PHLPP1, RPS27, ZFPM2, ZCCHC2, CENPW, ACSL3, SASH1, RPL27A, ATP8B4, CXCL8, MT-ND3, GPSM2, ADORA3, FANCA, SPRED1, PRIM2, TPM1, GPNMB, YES1, PTPRJ, ELMO1, ZGRF1, SAMD9L, RPL9, DISP1, TYMP, SOCS6, CD9, STAG1, DOCK4, PDE4B, DNAAF9, SGK1, CDC20, CEP128, RAD51AP1, IQGAP3, CCSER1, DENND4A, VPS13B, ARHGAP31, CENPU, GALM, DDIT4, CMSS1, CD163, ATP5MC3, CEBPD, STAC, DEPDC1B
Column: GLIA-74-0-s001.xlsx-Clusters_Top_100-gene

Genes (90): FRMD4B, MT-CO2, SEC62, SPRED1, PBX1, RBM47, EXT1, RRBP1, ZFPM2, ADGRE2, UTY, CXCL8, ATP8B4, TCF7L2, TGFBR1, ANKRD28, FGL1, PCDH7, ANKUB1, SMURF1, IPCEF1, NAMPT, AGFG1, NFIB, TEAD1, ACER3, MT-CO3, ANKH, CCNL1, SLC2A3, USP15, ACSL6, ARHGAP12, NPC1, COL3A1, PRDX4, EMP1, LYN, HSPA5, MT-ND6, LCP2, NR2F2, UST, PDE4B, S100A6, SFMBT2, ZSWIM6, COL1A2, PCNX1, MT-ND2, KLHL2, ACACA, TNFRSF11A, MT-CYB, ARID5B, GPC6, ABCA1, RASA2, MT-CO1, LDLR, RBM39, MT-ND3, DOCK10, PRKCA, EEPD1, ELOVL7, MT-ND1, SLC11A1, ME1, TGFBR2, COL1A1, FN1, PPARD, PTPRJ, MGAM, ADAM9, PTK2, MT-ND4, BNC2, CEMIP2, DENND3, CPEB4, MT-ND5, CD163, RNF149, MT-ATP6, WDFY3, CHSY1, ARHGAP26, YES1
Column: GLIA-74-0-s001.xlsx-Cluster_11_C9-2-gene

Genes (21): TGFBR2, ME1, NFIB, NR2F2, MT-CO2, MT-ND1, MT-ND5, MT-CO3, CD163, MT-CO1, MT-CYB, TNFRSF11A, MT-ATP6, MT-ND6, S100A6, MT-ND4, TGFBR1, ACACA, MT-ND3, MT-ND2, SLC2A3
Column: GLIA-74-0-s001.xlsx-Cluster_11_selected_genes-gene

Genes (94): UBC, SNRPF, XPO5, EFCAB3, ESD, SUMO2, SOX4, RPL22L1, ATP5MC1, SNRPD2, SEC62, RBBP7, EFEMP2, MFSD2A, YBX1, H2AC25, EEF1A1, HNRNPAB, SPTBN1, RPS20, SMC1A, FAM162A, TUBA4A, PSMB5, NPM1, ZFPM2, S100A6, BAIAP2L1, NEDD4, COL1A2, PRDX4, RPL23, PPP3CA, UBB, RPSA2, SERBP1, MORF4L2, GSTP1, ZNF90, NR2F2, PDAP1, RPL34, IPMK, TPM2, RPL18A, RPS5, BTG1, NFIB, DNAJA2, RPLP0, TMEM258, HNRNPA3, SF3B2, DNAH12, MAMDC2, NAP1L1, ELOVL7, UBA52, EIF3I, SNRPE, PGAP4, HMGB1, H2AZ1, TAF10, POLR2F, RPS4X, RPL30, TFDP2, ABCA3, NFIX, UQCC2, DDX5, EIF2B5, COX5A, UBAP2L, HSPE1, TPM1, FN1, S100A4, SMARCA5, PPP1R14B, H3-3B, FTH1, PSMB6, GAS1, FAU, TMEM256, EIF4G2, CSPP1, SLC25A4, RPL8, HSP90AB1, PCOLCE, C12orf57
Column: GLIA-74-0-s001.xlsx-Cluster_12_C9-2-gene

Genes (16): UQCC2, NEDD4, NFIB, HSP90AB1, HMGB1, ATP5MC1, UBC, PRDX4, ABCA3, COX5A, SLC25A4, S100A6, NFIX, SUMO2, UBB, YBX1
Column: GLIA-74-0-s001.xlsx-Cluster_12_selected_genes-gene

Genes (97): BST2, LAPTM5, SURF4, HEXB, MT-ND4, RPN2, TIMP1, TTYH3, OS9, PDIA3, CALR, EBP, TMEM87B, CTSD, ASPH, CYFIP1, MT-ND2, CTSL, ZMPSTE24, ITGB2, GPC6, CYBB, SPCS2, MT-ATP6, IL1RAP, BCAP31, UTY, TECR, PDIA6, LYZ, VSIG4, CD9, MT-CO1, MT-ND3, ANKH, CYSLTR1, SEC62, EMP3, CYBA, MT-ND1, BSG, SCD, ATP6AP2, DHCR24, IL17RA, IFI6, SLC2A3, SLC16A3, ADAM9, TGFBR2, ITM2B, APLP2, CD14, HLA-B, NPC1, SPP1, EIF2AK2, PLAUR, MT-CO3, HSPA5, CD81, CEMIP2, RNF145, HSP90B1, CANX, MYDGF, CD164, PLD3, MT-CYB, MMP9, MSMO1, FLNA, C1QC, STOM, MT-ND5, DOCK10, SCAMP2, ANKRD28, TGFBR1, FADS2, TCIRG1, RRBP1, TMBIM6, C3AR1, ATP1A1, DPYD, EMP1, SH3RF3, HLA-C, TM9SF2, MT-CO2, TNFRSF11A, TCF7L2, CD63, ACSL3, USP15, SQLE
Column: GLIA-74-0-s001.xlsx-Cluster_14_C9-2-gene

Genes (11): MT-CO1, MT-ND4, CD14, MT-CO2, MT-ND3, MT-ND1, MT-ND5, MT-ATP6, MT-CYB, MT-ND2, CD63
Column: GLIA-74-0-s001.xlsx-Cluster_14_selected_genes-gene

Paper: PMC12667002
